Source: Rummagene, which extracts columns of genes from supplementary tables. Genes are given as human symbols even where the study used another organism, and not in the table's order.

Genes (2199): PER3, TRIM63, HNRNPH3, RPL37A, RPS6KB2, PTRH1, RTTN, LSM14A, MICAL1, UBE2Q1, TMEM220, DESI1, PAM, ZNF134, GIGYF2, SMARCC1, ZNF84, GNAL, CTPS1, MSTO1, SNRK, TNFSF12, HNRNPL, FSTL5, PDE8A, STX3, RFX5, ZBED4, BAAT, POLR2L, CERS4, RPL13A, SLC5A6, HSD17B11, AKT1, STX6, GPR143, TYRP1, SRCAP, WDR76, ZNF581, GYG2, ARAP1, SMIM15, GRWD1, GALNT18, OLA1, ACTR2, CTSK, TMEM120A, NDUFB8, BLZF1, ALDH3B2, TBXA2R, SHMT2, NENF, PEPD, PEDS1, CDCA7L, RPS23, PPM1F, FUS, BTG3, RFPL2, MRPL52, CC2D1B, CCP110, PPAT, GAPDHS, PKMYT1, PRXL2A, EIF3G, PHC1, ISG20L2, VXN, IFIT1, PRR3, POLD3, NCKAP5L, RASA3, GTF3C6, RHBDF2, KLHL12, LURAP1L, TIMM8B, MYH10, H2AC25, ANP32B, RANBP17, NDUFB1, CCNI, SDHC, LTA4H, RAB1B, SLC1A4, IDE, URI1, ACSBG1, SRGAP1, PTP4A1, KLHL35, EML2, TNS1, CA14, ZC3H7B, GCNT2, ZDHHC8, NEK3, ARID3B, NUF2, SDAD1, TMEM141, PRKCB, CCDC148, PKIB, TSR1, ISYNA1, SEC24C, PDK3, SLC24A5, ZNF880, MITF, YTHDC1, CYP27A1, ARHGAP39, MMACHC, IWS1, ARPC5, COX6B1, RPAIN, CHURC1, SKA2, AP3M1, ORC6, TPM4, RDH13, SPATC1L, MRPS16, NCOA4, ANXA7, MSANTD3, PKNOX2, STXBP1, ADSS2, TPT1, PRR14, IL16, FBXO34, ABRAXAS1, RPS11, IMPDH2, TAF1B, POLR2I, MCF2L, WDR5, NR2F2, KAZN, MCMBP, TYMS, ZNF426, KIT, AHRR, MICAL3, TRAPPC1, MGST3, PLD1, UBA52, RPS6KA5, PIP4P2, VPS18, RNF167, GPATCH2L, NDUFS2, DALRD3, SNX6, GJB2, EEF2K, RIPK4, DGKE, SNX8, SGSM3, MPDZ, UBLCP1, TFCP2L1, UQCC5, STT3A, GEMIN7, NINL, ZNF689, FAM50A, TRAPPC11, SEPTIN11, TUFM, RHBDD3, AVL9, AFG3L2, RASGEF1A, CEP15, SLC26A6, SNX5, NRBF2, TACC1, LNX1, STK32C, USF1, AGPS, CDCA4, ZNF121, ACOT9, DMKN, TTYH3, NIP7, STING1, RIT1, WDR81, CCDC8, DPCD, TMEM254, NUTF2, THOC3, PAK1, SLC25A15, CDK1, RBBP4, RGS10, RPS19, MICU1, TYW2, CXorf38, ABR, PMEL, MRPS11, HOXC10, E2F3, TULP4, MRPS2, PRPSAP2, BCL7A, KIFAP3, IMP3, NOB1, CDK2, DHX33, TIMM22, NUMB, RBM4B, TPM1, EHMT1, MPZL1, RPLP1, DAGLA, IAH1, SLC5A4, SETDB1, CPNE3, ZNF197, NNT, PGBD2, RPL12, RRAGC, HDDC3, MAX, RPP30, UCP2, BTAF1, KIAA1143, GALNT2, DTD2, GTPBP3, FBXW4, MEF2D, DCK, TRUB1, MRPL4, PTMA, TIMM17A, YDJC, MAP1LC3A, RAB3A, CCNB1IP1, AP1S2, CHD8, GPATCH2, PPRC1, C21orf91, DIP2B, ECH1, EEF1A1, ZFP36L1, PDS5B, RPP14, GREB1, TRPM1, FH, SYAP1, TRABD, RPS10, MCC, TUBA1B, UPF3A, CRISPLD1, TBC1D22A, PSPC1, LZTR1, RAB5B, ZNF592, SCML4, PIGM, STK17A, TCN2, PIH1D1, APBB1, CRACD, CBLL1, DENND4B, CTTNBP2NL, ALDH1B1, PIAS3, ZNF671, ADSL, PDE10A, RUVBL2, CRIP1, PHLDB2, ENC1, PLAA, PPP2R3C, HPS4, NBL1, DHX9, TMEM192, SLC17A5, AKAP11, HOPX, MRPL24, ANP32E, DLGAP1, FDPS, GPS2, PLSCR1, SLC19A2, GPHRB, DNMT3A, SCFD1, ID3, PPP2R5C, SPDYE8, SHC1, RASGRP4, MAST3, TRA2A, DUSP12, NSMF, H4C5, DIAPH3, PIP5K1A, CRK, PTRHD1, SS18L1, ANKRD17, NRG3, CHCHD6, GAB2, RINL, EIF3I, MBD6, RECK, SLC18B1, TNKS2, BPHL, GAS2L3, MDGA2, UBL3, PCBP1, ESD, S100A10, SH3PXD2A, GALT, PRMT5, H1-0, UFD1, SLC25A16, DTNA, RBM34, POLRMT, H4C11, PGF, CHMP2B, CEP135, LAMA1, CRTC2, SDF2L1, GNL3L, EIF3K, HNRNPD, IGSF11, CD40, BRD3OS, MXI1, MICOS13, HUWE1, PEX11A, SNAP29, TIMCC, CHEK1, CHP1, EIF4A1, SLC25A51, RHOG, GDPD5, TIPRL, ZFYVE16, FBXO10, USP35, FUOM, DECR2, CRTC1, RBBP5, MYEOV, C2orf69, BZW2, ZNF140, PHLDB1, EGFL7, TP53RK, GPX1, RPL8, FAM50B, KCNIP2, SPDYE1, ANAPC15, METAP2, GTF2F1, TPP2, LY6K, TMEM184B, CALM3, TRAK1, GBF1, ARHGEF1, RPL36, PTRH2, BRD10, FRA10AC1, RASSF1, CDKN3, TCIRG1, MYADM, PRADC1, PRKAR1B, RPL10A, PRPF31, SPECC1L, ARHGAP42, HLX, GEMIN8, LMCD1, TIMM44, RPL41, AP1G2, AHCY, SNAPC3, CTSH, KIF26B, CCDC125, LRRC58, IPO9, TLCD3A, FBL, KLHL22, PRKCE, FDX1, RC3H1, BCL2L12, SLC7A7, CDCA7, ANKRD30B, PTEN, EMILIN2, POLR3C, RCAN1, RPS5, RENBP, TOP6BL, TRAPPC6B, TMC8, TOR2A, ASAP1, PTPRF, TPCN2, ACOT1, PIP4K2A, ABCC5, IFIT5, HTRA3, CCDC22, CCND1, EXOSC1, GET1, FXYD5, RRS1, PIGC, ZFAND1, SLC38A8, DARS1, TUBA8, CHTF8, TADA1, STK38L, FUT2, SLC24A4, KIAA0586, DNMBP, C1orf198, MAP3K11, DNAJC18, XRCC1, FKBP15, ARHGAP24, RPL9, APC, ATP10A, SREBF2, PQBP1, RNF125, DLST, RBM42, ZNF749, NEU3, MED25, CLOCK, NIPSNAP2, FIGN, TMEM50B, AEN, ABL2, CENPT, CISD1, PCNA, ACTR10, AK1, TSTD2, TOP1MT, CHCHD10, ZNF704, ALX1, CHML, JAK2, EPHA5, ZCCHC9, UNC13B, ZNF511, FEN1, MCU, SF3A2, EIF3A, HENMT1, SERPINH1, FBLN1, FXYD6, VPS72, RPP25, ECHS1, RABL2B, STARD10, ZBTB24, TMEM79, KLHL9, HNRNPR, LIMD2, CDC45, DEF8, DPAGT1, GIT2, ZNF684, BTF3L4, SLX9, ITGA4, ATP11A, IFI16, PLCXD1, HNRNPUL1, ADIPOR1, HMGA1, SRD5A3, CSRP2, DCTN5, POLR2E, LRRC2, NTPCR, ALDH2, CPT1A, SGTB, CIRBP, RASA2, RRAGD, FBXW5, DCUN1D1, RPL21, ZC3H13, TTL, REX1BD, NLN, SLC35A4, MGST1, NHLRC2, RPS3A, OSGIN1, PAICS, ZNF562, FAM174B, RMI1, PINX1, QPCT, PYCARD, CABIN1, ATP7A, PRDM2, RAB32, CDC16, RDH11, RALB, NFYC, MINDY3, STEAP1, SEMA6A, OAS2, HSPB8, RPL6, EGLN2, PAEP, GTSE1, NMRAL1, NRP2, PARVB, NBN, FANCB, APEX2, CCDC71, ST6GALNAC3, NUP93, ALDH1L2, ACTR1A, IGHMBP2, CELSR1, RBMS1, DTL, TUBG1, SNAPC2, SEC22C, DCT, INKA1, TOPORS, DECR1, THUMPD2, GHITM, TTC5, TFDP1, CSTB, TMEM91, FECH, DDX39B, HMGN1, GIPC1, IPO4, NEK4, GOT1, SLC25A17, SCAF4, METTL13, FIBP, USE1, CHD3, VPS36, KPNA2, RHOJ, ACBD6, DTNB, NRIP1, NME6, MLPH, RPS6, PPP1R7, OSTF1, AK2, ATXN10, EIF3D, SOAT1, BLVRB, CDC6, ATP5MC2, CALM1, POGZ, FAM222B, DUSP23, FOXRED2, METTL9, PSEN2, C15orf61, PYGL, SCNM1, PPFIBP2, DPP7, CCSER2, TOX4, DDX21, AQP11, APOLD1, WDFY1, LENG1, HOXB13, TTLL4, HDGFL3, LRRC39, SNX27, LZTS2, BOLA3, SP110, PRKAR2A, PRMT2IP, ACAA2, PIK3CD, RAB6B, PNPLA4, MTR, TFPT, COA4, MYEF2, EGFL8, ETNK2, INPP4B, FABP5, DEGS1, HOXA5, MAPK12, DAP3, OCEL1, SNAPIN, C19orf12, COX16, GABARAP, RPLP0, PAFAH1B3, KLHL20, USP51, TWF1, HELQ, ITPKB, ARMH3, DEPDC1B, EGLN3, GON4L, WBP1L, ZNF419, FAM204A, FADS2, MTFP1, ANKRD23, MAN2B1, ALAS1, SMAD5, ATG16L2, TP53INP1, VAMP2, TMC6, YY1AP1, AP1M1, FBLN2, HAUS5, FASTKD1, HELZ, MRPL9, BFAR, ZFYVE9, ILKAP, DIPK1B, MOB3B, C10orf88, MECR, LSAMP, SYN3, SWAP70, BTBD7, RNPEPL1, RUNX3, ATP5MJ, MEMO1, PXK, CHAC1, SEPTIN6, EPS15, MRPL35, PRORP, RPS29, THAP6, ZNF280C, TGFBRAP1, ZNF839, ENTHD1, CPM, XRCC3, SEC23IP, SANBR, AMT, RAI1, LRSAM1, ATG4B, EEF1G, CWF19L1, SUGT1, KIF3A, UHRF1, TCAIM, IPO5, LENG8, FMN1, H2AJ, TSNAX, ZNF79, ABCC2, SCAP, SIPA1L2, ARRB1, DCTPP1, PLEKHG3, PABPC1, ZNF362, HELLS, PPM1H, CDC42BPA, NF2, RBM14-RBM4, LTO1, ZNF687, ARHGDIA, PRR19, MAL, WSB2, COL22A1, TFF3, AIRIM, ZMYM1, COG2, SCRN1, NOSIP, NAGK, IGSF3, RPS6KC1, PES1, RPL11, AP2A1, WDR62, TCTN3, MGRN1, SLC36A1, MTHFR, MMP17, SCAMP3, CPAP, SUPT16H, XG, OVCA2, AZIN1, HSPA4, ZNF280A, G2E3, SCO2, UBA6, CTSF, LIN7B, NCAPH, RPL5, TIMM17B, ZMIZ1, TBCE, SLC25A1, PLEKHO2, PRPF39, ABHD14A, NSMCE4A, CCDC28B, TMEM70, C1QTNF6, VPS26A, PLEKHH1, LRAT, RGS3, RPS21, CCT4, LTAP1, DCAF4, FAM178B, FAM167B, ZNF574, RBM8A, BAIAP2, XRRA1, CHERP, GALC, NARS2, HACL2, NUSAP1, NPL, DIP2A, SLC25A42, RBM5, ZNF146, CCDC106, TDRD3, ATAD2B, LIG1, MINPP1, KRTCAP2, GNPAT, MCM3AP, TRIM28, UFC1, SMNDC1, HRNR, ZFYVE21, MCAM, SLC41A1, RPL34, ZC2HC1A, FBXO7, ENTPD1, PRAME, PRPF4, HEATR5A, XXYLT1, PRRC2C, REV3L, XPR1, RANBP10, MAPK1IP1L, MOB1B, SUSD5, GPR19, DPY19L3, TTYH2, ADD3, PASD1, ZNF345, KIF11, PGPEP1, FANCG, YOD1, RPRD2, ST7, PHB2, NHEJ1, POM121C, PEX26, RABIF, DDX39A, UGDH, NADSYN1, EXOC1, SUGP1, YTHDF3, RPL22L1, SUPT5H, EPRS1, PIK3R3, CSNK1E, TLE5, MOB3A, MTHFD1, AHNAK2, RPS7, STXBP2, PLD6, TRMT5, ZNF773, WDR12, ETHE1, ZNF518B, SSH3, EPS8, SLC7A2, TFIP11, CLCN5, TUBA1A, RAP2B, PLEKHA1, NOX4, UEVLD, VLDLR, IGFBP5, ZNF512, TRPM4, GMFB, SMC5, PHF23, SYMPK, KBTBD7, ATE1, SETDB2, HAAO, WDHD1, PHACTR1, PSTPIP2, GNPDA1, GYS1, THEM4, NDST1, RNF2, ZNF568, MMS22L, UQCRC2, IL6R, ANKRD39, RPL18A, HAS2, PGLS, ARHGAP17, AIP, TEX30, LAMTOR2, EIF2S1, CCS, HSPA2, SERPINF1, ZNF586, INO80E, CRTC3, WIPI1, TYSND1, RPS6KA4, FAM53B, RAB27A, PCGF6, ACOT2, SLC37A4, ANGEL2, GRAP, TRAK2, CHIC2, DEDD, SSNA1, RMDN1, APEH, ANKRD27, ALG8, EEIG1, RCN3, SORD, TMEM134, RPL35, ABHD14B, OPTN, ZFYVE26, AASDH, TLNRD1, EEF2, TSLIG1, HS1BP3, KHDC4, LDB1, SMS, SLC31A1, LSS, AVPI1, UBA2, HHAT, NUP62, ZCCHC7, WFDC1, RPSA, RGS12, PRR14L, DCAF8, XRCC5, YWHAZ, FOCAD, SLC25A24, VPS53, DUSP22, RAB2B, SFXN1, OFD1, PATL1, KIRREL1, ZNF74, UROD, KREMEN1, RAN, TSPAN10, QRICH1, PTPDC1, SLC3A2, CTNNB1, ERG28, CHEK2, RNASEL, HES2, FNIP2, SPESP1, CHUK, VEPH1, ELP6, SNRNP40, TAX1BP3, LSM2, RPL37, BAX, ARPIN-AP3S2, RPS28, EIF4EBP2, TUBB, CCNF, DIPK1A, UROS, PPP5C, SPATA20, H2AC20, IFI30, EFHD2, HSPB6, CLSPN, OLFML2A, ZNF446, NUDT22, TUBGCP2, ATAD3B, SLC25A6, PSMG1, SCIN, ZC3H12C, FDXR, REEP3, TRAF3IP2, TPST2, SPCS2, RTRAF, UCK1, PCTP, NOL8, PPP2R2D, NCBP1, ENTPD5, TRAM1L1, DHRS2, ARHGAP5, BCAS4, DLAT, MAP4, ALDH18A1, FBXL15, IFT88, MPST, TESK2, RNF19B, PPP6R1, NOC3L, NIPSNAP1, KIF20B, OAT, BMPR1A, BRCA1, SMYD2, ZNF496, ZMAT5, NUCLEOLIN, CRYL1, C16orf95, APCDD1, ZSWIM8, BCAN, ARHGAP11A, OXA1L, CCNK, KIF4A, NPAT, WDR20, ETV3, HSD17B14, ACADSB, QPRT, TANC2, HSF4, PCDHGA12, RANGRF, SMC6, CCNG1, PMVK, CCT3, POLR3G, CS, SLC7A5, HADHA, LCOR, USB1, LTBP4, ACP5, CTSC, PAX3, POLD1, RNF144A, ENTREP3, UBAP2L, ANKRD13D, ITM2C, TECPR2, SFXN3, NOAZFP, RAB7A, HCFC1R1, PLEKHG2, XPNPEP1, GPATCH4, GPHRA, MRPL46, CDS2, MAZ, DDX50, GOT2, CDKN2A, KBTBD12, PPDPF, CYB5R2, CAD, USP54, TIMM23, CCNJ, ZNF549, GPI, LMF2, HSDL2, YIF1B, NUDT14, SSBP4, RPS6KA2, C10orf90, EML4, CNRIP1, SIMC1, NAV2, DDX6, IKZF5, SLC7A1, EPOR, OLFM1, PSMB4, ZMYM6, PARP10, SFXN4, S100PBP, NQO1, SRRD, MSS51, SCO1, DPP3, SF3B2, OTUD7B, KCTD21, CYP51A1, ZNF211, DHCR7, PKLR, CDC42SE1, CCDC171, MLANA, RAB11FIP2, KLHDC8B, GART, GMPR, PPP6R2, ANKLE1, ZNF672, DOCK1, ERLIN1, FTL, UBE2G2, PRSS21, MTSS2, SUMO3, AKT1S1, LDLRAD3, ALDH3B1, ITGAE, MX2, RUSC1, ABCA7, RPL30, AKAP19, NUDT2, LMNB1, PTPRU, MLX, NANP, CCDC51, HEATR5B, EIF2AK2, TRIM37, DIPK1C, VPS16, MYO1B, USO1, YIF1A, TPX2, TGFB1I1, UGCG, MGAT5B, INTS4, DENND10, HNRNPA1, ENOPH1, ITGB1BP1, RPS18, RUFY3, PRICKLE3, CCDC74A, MPC2, LPAR2, EIF3M, PNKP, PITPNM1, TAF1C, SNAP47, SRSF5, FHL2, ZNF281, RPL10, HMOX1, MPDU1, TXLNA, SLC43A3, RAP1GAP, IPO13, PAK4, SSR2, HSD11B1L, RSL1D1, G3BP1, IQCE, LUZP1, ST8SIA6, ME2, TDRD7, KANK2, ARF6, MSRB2, SRM, UCK2, TOR1AIP1, SLK, EI24, NOP56, PAXX, RNF169, ZDHHC24, TCEANC2, RAB8A, SLIRP, SLC25A30, ATP5F1D, RPL28, CLDN14, ISG20, ACAT1, GK, POLL, CPSF1, C19orf47, IBTK, ASF1B, CDT1, DCTD, APH1A, C11orf24, MIPEP, COX15, KCNAB2, ZNF536, PMF1, RIPOR1, GYG1, RGS1, SPART, CENPM, KRTAP19-1, MAD1L1, SIRPA, CDC42, ACO1, PITRM1, EXO5, GGA1, IL2RB, FLII, MTHFS, ATP8B2, USP21, RNPEP, G3BP2, SEPHS2, PDCD11, CDCA8, INTS3, STARD5, TBC1D16, NMB, NBPF3, YLPM1, TIMM50, EIF1AX, CERT1, KIF15, EEF1AKMT2, GNPNAT1, AP2S1, GLUD1, RBFOX2, TRIM27, MRPL37, HAX1, SNX12, TLE1, CCDC107, HADHB, UAP1, CAP1, ZBTB45, NDUFS7, ANKRD30BL, CROCC, ARHGEF39, C19orf25, C1orf50, RRAGA, ENOSF1, CEP57, MYO5A, TRAF5, RPL31, SCD, PHF3, SYNPO, RTL10, SEPTIN5, CLIP3, CCDC169, CHAMP1, RPS12, GLRX3, GTF2H2C, SEPTIN9, PSMD4, ZBED1, NBPF15, BARD1, RNF115, CACUL1, FASTKD2, DGCR2, BCKDHA, COMTD1, CERK, ZNF552, PTGDS, EXOC6B, LRRC45, GPAM, NIT1, SLC7A4, GTF2A1, TTLL12, ZC3HAV1L, PLSCR3, PLXNC1, LMNA, UQCRFS1, MAP4K3, SPRTN, MBP, ANXA5, SLC2A6, LIPA, LAMB2, CD68, ANKRD53, SHOC2, PDZRN3, CHKB, CFL2, UBE2T, CYP2U1, LRRC28, HSD3B7, PRKD3, ZNF567, ESS2, VDAC2, CUL5, SLC7A8, XYLB, ZNF80, PDE4D, CTBP2, POLR1D, RSU1, EPS8L1, KDM6A, CORO1B, PEX19, FHIP2A, TSPAN4, TMEM161A, CHCHD1, SMPD2, C1QBP, HMG20A, HCN3, KIF17, TRAPPC6A, ASCC1, CDH3, SLC39A1, GDF15, NAP1L1, TRAF7, CELF2, GINS1, EYA3, GRSF1, MRPL41, MYL9, ZBED6, SCARB1, BNIP3, GM2A, ADPRM, TARS2, CLTA, RPL27, ISG15, RCOR3, MRPL21, POGK, SH3TC1, STARD13, SETD9, PELI2, TRIB2, WNK3, SMG5, PROSER1, TTC21A, WDR11, HSPA12A, NR2F6, DPP9, TOM1, CABLES1, FAM161A, RPL17, CDC42EP1, USP18, ARNT, DUSP3, EEF1B2, CARD8, INTS13, NOP2, BLM, ANKRD44, FANCM, CAP2, CLK2, RAB38, MRTFA, BNC2, TRIM32, FHIT, ABCE1, CLASRP, DCLRE1C, PLEKHJ1, RPS24, CDC73, REEP6, TFAP2A, AP5M1, ATAD1, POM121, GASK1B, MED15, LYSMD4, ADISSP, COMMD6, SUFU, TMEM165, BCAT2, HMOX2, SHFL, AFF1, LAMTOR1, BPNT1, ZNF518A, ZNF326, HJURP, SLC6A17, CEP170, MLXIP, RBM12, LIN54, AAMDC, POLR1E, ZFP90, SYNCRIP, POPDC3, MRPL12, FABP3, VPS35L, ARFGAP3, TICAM1, CBY1, HECTD1, TRIM46, SLC45A2, ASAH1, E2F7, SAT2, RRP1B, PGAP4, SFR1, PEMT, RPL38, GATAD2A, PALB2, PSIP1, TSPAN9, KDELR1, GPM6B, ACER3, PPIL2, RIOX1, MRPS15, RAB9A, NSF, SAMM50, IHO1, RNLS, MSL3B, THAP8, RPLP2, FES, SLC37A1, PBRM1, SLC25A44, ADAM15, CLN8, CCAR1, HSD17B7, SNRPE, ACOX1, NME4, RPS15, MLLT1, RPL7A, ZDHHC6, RPA1, SNAI2, ASCC2, EIF3L, EPN2, SMG7, FAM168A, NDUFV3, TRPV2, PDXDC1, HNRNPF, TUBB4A, APEX1, FEM1B, GALE, RAB4B, P2RX7, ACTG1, OCA2, HNRNPC, TTC39A, KHSRP, CAMK2D, MELK, CASP7, FLYWCH1, GSTO1, GTF2H2, TUBGCP5, TRAPPC5, HIF1AN, PIK3R4, SIGMAR1, FKBP11, NBPF1, RPL18, PRR5, OAF, HYCC1, RPP25L, TNFAIP2, HECTD3, EDNRB, UNC45A, PRKCD, PRELP, PTPN23, RAPGEF1, DARS2, FAM89A, ASH1L, CES1, MYO1E, PYCR2, RP2, ERCC2, AK3, NPM3, POLR3GL, STAT6, RCE1, IQGAP1, PRDM15, TMOD2, NSL1, GZMM, MST1R, DDT, MARVELD1, ZFHX3, MAPKAPK3, DMXL1, TARBP1, ZNF410, SRGAP2C, SLC15A4, R3HCC1L, RCC1, HINT2, H3-3A, RIMKLB, PRDX3, ZNF480, CNFN, ATP5F1A, PRMT7, PFN1, ZNF585A, PGAM4, PCID2, CEP85, ZNF566, TUBB6, SP2, TLCD1, ABCC9, NUMBL, RPL39, COX20, THAP4, SHKBP1, SPTBN1, SAFB2, PTPN1, IDH2, WDR6, PPM1G, CRELD2, VPS4B, CLN6, RABEP1, FSAF1, RUFY2, RPL14, GYPC, PIAS4, POLR2B, PTPRS, ATN1, KIAA0930, ZNF280B, RPL4, SUCLG2, NDUFA3, PEDS1-UBE2V1, NUDT8, SGPL1, PTP4A3, CNTLN, NOA1, HSD17B1, LRP5, SFT2D2, ADAMTS2, RELA, DGCR6L, ZNF587B, LIX1L, DEF6, ZNF780A, TKTL1, PATZ1, TSLIG3A, SMC3, ECD, MEGF8, ANKRD52, RAB5C, TNFRSF14, TP53, COQ2, PLEKHF2, ETS1, GMPR2, CCDC50, ZNG1A, COPA, SKAP2, NKAPD1, AKT2, HDHD5, BCCIP, ZNF292, ALKBH7, POLD4, TRIM25, ITSN1, TFCP2, MC1R, MRPS14, SUGP2, VIM, KCNN2, NFU1, MYO9B, VAT1, AMOTL2, RPL36AL, SLC23A2, RPS3, ZNF226, CENPF, DDX59, LACTB2, TSTD1, ANXA6, BANP, DAPK1, PRRC2A, BLOC1S2, MPV17, RPS8, TMEM177, GEMIN4, CBX6, SDCBP, ZEB2, EEF1D, PNMA1, TIAL1, BCL2L1, MRPL11, RPS15A, ACBD5, NT5DC2, COA6, RAC3, MAML1, PNPLA3, PRMT2, TMEM147, ERF, TATDN1, MAGED1, LIMA1, PLTP, ZDHHC11, PTPN14, EIF2S3, TEKT5, THOC5, RBM4, PFDN2, LRRN4CL, TRAPPC2L, CIC, SLC50A1, SF3B4, LDB3, ZNF662, STRN4, HSPA8, EIF4A3, ADHFE1, DCAF7, PTCRA, RUSC2, SEC31A, PNN, MAP1S, NR4A3, PPP2R1A, SIRT2, KCNQ5, RCCD1, ANKRD36, SLC25A5, EXTL1, RASIP1, GRAMD4, INPPL1, SORBS1, CNNM1, ARL3, ARMCX1, SLC25A3, BTRC, MTG1, FAM241B, AKR1A1, TOR3A, DAB2, TYK2, VANGL2, NHLRC1, BCOR, PUSL1, PRKD2, PPP6R3, CPT1C, ZRANB3, PALM2AKAP2, PGAM1, CSK, TRMT1L, CINP, GPHN, MET, RPS4X, RPL23, SNW1, TPM3, AMOT, PTBP3, PPOX, CEP95, CHD1L, TUBB3, POLR1A, LYSET, MINDY1, GSTP1, LYPLA1, ZDHHC16, GFUS, HDAC4, B4GALT3, PPA1, ADAR, MMS19, HERC4, FGD1, PPP2R1B, CEBPZ, TRAPPC4, ESRP1, SYT11, NOP53, PPM1K, UTP3, RPS26, FHL3, BUB3, LRMDA, CAMTA2, C3orf62, PPP3R1, UBE2C, ADCK5, CAPN3, DLL3, FAM217B, ZNF75D, STRADB, NR2C1, EID2B, EIF1AD, CLNS1A, LHPP, CCL20, VCL, MTX1, RPL3, ANXA11, WDR75, FGF13, ANKRD46, UBXN2A, SIGIRR, GBA1, PLCD1, STMN1, TUBA1C, SNRPA, HMGXB3, ISOC2, KLHL8, UHMK1, CCDC43, BTBD1, CNPPD1, L3MBTL2, P4HA1, ABRAXAS2, RPS27A, IARS2, RPL32, NOLC1, TMCO6, RPS27, ADNP2, CUEDC2, BIRC7, RPL13, CDIP1, MYCBP2, DLG5, RAC2, GDE1, EXOC6, RPS16, TUBB2A, RLF, RBBP9, PPARA, UQCRB, GLOD4, TFAM, CHKA, MRPL43, FLAD1, CDPF1, PFN2, ACADS, ATXN2L, PLGRKT, ATM, SRGAP2, SPR, PLA2G4C, VPS26C, CGAS, SEMA4C, ZNF507, MTFR1, HPS1, RPL27A, PLCB4, SH3PXD2B, NDUFV1, DDX17, U2AF2, AP5B1, RRAGB, JOSD2, FRMD4B, GALNT3, ERICH1, SYNGR1, MAP3K13, TP53I3, MID1, VTI1A, NTAN1, NID1, ZMYM2, RPL36A, MRPS21, RPS20, RPL29, PTTG1IP, RBFA, DNAJC9, KCNJ13, SAE1, CYP7B1, POMC, ANKRD12, RIGI, ZWILCH, ZHX1, NDUFS8, SRSF7, PPFIA3, MYD88, SYTL2, MRTFB, ONECUT1, RAB20, PDSS2, PPP1CA, NUP54, COG8, MARCKS, DSTYK, KPNA3, HOXA10, STK32A, PTBP1, ENTR1, CEP68, JPT1, PCBP4, WDFY2, IDH1, CDK2AP2, PRDM7, MGAT1, CLCN7, SLC19A1, PBLD, TIMM9, CCL18, VPS35, ZRANB1, LMNB2, RPL26, UCHL5, MIMS1, MCM5, PACC1, EIF4B, PIR, APP, RPL17-C18orf32, ADK, RPS9, TMEM204, CISH, SURF2, AUNIP, MRPS18C, CACYBP, SRP72, SNRPF, TRAF4, SHLD2, ILF2, PCBP3, GPSM3, POLR2A, HAGHL, KDM5B, UBQLN2, SGK3, ARHGAP4, PDCD5, UNC93B1, METTL16, LRRC42, BMP7, HMGXB4, BOLA1, HMG20B, PTK6, CDCA2, TRIM14, PAG1, PI4KB, CRTAP, RASSF3, RABEPK, TTC38, MOSPD2, RCHY1, RHOA, POLR3A, FADS1, TSPAN14, ZNF491, RAB36, KREMEN2, FXYD7, PRCC, FCGRT, AIFM2, BNIPL, UVRAG, MYBBP1A, ZNF790, DDX28, CPNE7, RO60, COG1, GLUL, TRIM2, GRHPR
Column: table_s1_trajectoryderivation_elad055.xlsx-Cluster_DE_Genes_Summary-Cluster_4_M_Up

Genes (477): TNFSF4, NDUFA1, MAGEA6, APLP2, SETBP1, FAP, PAIP2, SATB1, ELMO1, UTRN, DNAJB6, NFKBIZ, AZGP1, CMTM7, MRPS6, DNAJB1, SNX9, KRT10, HEXA, CTSA, SSR4, CLIP2, MCOLN3, PCSK1, FCGR2C, DUSP6, B2M, CLEC2B, TENT5A, H3-3B, EIF1, MTRR, PTPRK, DAP, TAPBP, HSPA1A, LXN, BCAP31, TMED4, SGK1, PTPRR, TF, PIGY, IFRD1, DOCK4, GADD45B, SLC6A6, BCL6, PRNP, LTBP3, TMEM258, IFNGR2, ABCA1, DOCK5, FCGR2A, JUNB, TNFRSF21, RBM39, EPDR1, CSPG4, CPNE5, TPD52L1, CPVL, RUNX1, TMEM208, LAMP2, AKAP12, WSB1, HSP90B1, GALNT7, NPC1, DNAJB9, PGRMC1, LAMTOR5, ZBTB20, MDK, EHD3, EPHX2, YIPF3, CTSD, GSN, HSPA4L, EBF1, HLA-C, FXYD3, PSMB3, IER2, GSTT2B, BMPR1B, ATP1B1, CRELD1, RFTN2, SH3TC2, CLIC4, S100A6, PHACTR2, KLF9, CSGALNACT1, COL12A1, CDH19, RNF128, TSC22D3, APOBEC3G, A2M, IL1RAP, SUMF1, CSAG3, LY96, ISCU, B3GAT3, EGR1, TP53TG3, MAGEC2, DNAJB4, BSG, AFAP1, ELOVL2, ATP2B1, SQOR, TIMP1, NRCAM, TMBIM4, CTTNBP2, GEM, TRIML2, MTCH1, CHL1, PMAIP1, DAAM2, DPYSL2, DHRS3, CBLB, ATP1B3, CCN1, ZNF718, NAMPT, KIAA0040, TMEM205, VEGFA, EEA1, AHNAK, CHN1, FBXO32, VAMP8, ANXA1, PPL, TMEM123, IGFBP7, MPZ, KIF13B, SLC38A2, PKM, USP53, TNFRSF12A, PERP, DDR1, SNED1, ERRFI1, COX17, SERPINA1, UBE2B, EMP1, FAM114A1, SOD1, TSPAN31, MT2A, CAVIN3, TBX3, COX7C, SOCS3, RIN2, CAVIN1, C4B_2, SERPINA3, ITGA7, TNFRSF10B, FNDC3B, TMSB10, SDC3, ANKS1A, NT5DC3, ROBO1, CD44, APOC2, RUNX2, MT1E, CCND3, TIMP2, TMTC2, STAT3, FKBP2, MAP1B, JUN, MAEL, PLEC, RDH5, PLCB1, CTSB, BMERB1, GPR155, MAGEC1, NDUFS6, SAMD9L, NOTCH2, PRR4, SERPINA5, KLF4, HLA-DPA1, CCN2, MED10, HM13, CLU, LIF, MAGEA4, CD151, LYRM9, PDK4, LEF1, CASTOR1, C6orf62, MRFAP1, MIA, SERPINE1, MFSD6, PDLIM5, ITM2B, TAPBPL, DCBLD2, RPN2, GBP2, OLFML3, ATP5ME, SEC22B, ABCA6, LDHB, FKBP9, CREB5, CD58, CAV1, SPON2, ITGA3, IER3, BMX, HSPA1B, APOE, SLC39A14, SLC1A1, HSP90AB1, SGCE, GNG5, SERPINE2, ICA1, GPRC5A, ATP1A1, PRDX1, CALM2, TJP1, IGFBP3, LOXL3, GOLGA8A, SCCPDH, ITGB8, NFKBIA, DDIT3, MEIS2, ATP6V0B, CTNNA1, LRPAP1, CRYAB, OCIAD2, GLUD2, TESC, CD59, SH2D4A, LPCAT1, RND3, EVA1A, TMED9, AEBP1, TSC22D1, WDR83OS, GAA, GABARAPL1, ZNF652, LMAN2, CD9, SLC44A2, ARC, SPARCL1, PPIC, STMN3, GRAMD2B, ITGB1, FAT1, PIGT, ATP6V0E1, TNC, ITGB3, SYNM, TCN1, POTEM, CASP1, SCUBE2, HLA-B, CFI, SEC62, NR4A1, CDK6, OS9, EMC4, LPL, CST3, PDGFA, S100A1, HLA-F, GSTT1, NFE2L3, AMOTL1, TM4SF1, DUSP4, IFITM1, SPRY2, SORCS1, FAM13A, ETV4, SMIM3, RNASE1, TMT1B, COL5A2, NFIB, C4A, NSG1, APOL1, COL16A1, CARD16, PPP1R9A, PDE4B, JAG1, MARCHF6, PELI1, SLC20A2, C4B, FGFR1, RAB34, SLC20A1, PRDX2, APOC1, RGS2, SERINC1, NCAM1, HTATIP2, SLC5A3, ITIH6, MICALL2, MATN2, PTPMT1, SYNGR2, FYB1, ATF3, CTTN, HLA-E, MT1X, NDUFC1, BAGE, CKAP4, TMX2, BIRC3, MGP, SSBP1, FAM3C, EFNA5, SPP1, MAGEA1, KCNN4, PRSS23, KIAA1217, COXFA4, CALU, PKIG, OSBPL6, TMEM14B, BBX, DDX5, BAGE5, S100A4, SUMF2, ERGIC3, EFNA1, SGCB, PTPRZ1, OSBPL3, ZMYND8, MFGE8, PYURF, MCL1, DUSP1, POLR2J, CSDE1, SVIP, MTLN, DYNLRB1, COX5B, UBC, CLPTM1L, ATP6V0E2, NNMT, PRKAR2B, FKBP5, PLEKHB1, CTNNAL1, SUN2, IGF1R, KRT18, ITPR2, FGF1, SERPINI1, MRPL51, PEG10, ANGPTL4, ADAM19, LAMB1, ARRDC3, SSBP2, ATP6V1F, LAMA4, NDRG1, PSMB1, SYPL1, TMBIM6, TES, TNFSF13B, SKP1, TP53TG3B, FGFRL1, ZNF595, ADM, LEPROTL1, COL9A3, IFITM3, APOD, DPYD, VAV3, EGR2, RXRG, CHI3L2, AHR, S100A16, CDH2, OAZ1, COPS6, SAA1, ATRAID, NFIA, SEMA3B, LAMTOR4, KIF21A, CLIP4, AKAP9, ESYT2, SVIL, CFB, CD47, MAGEA10, GADD45A, WIPF1, GBP3, HLA-A, GSTM1, ATP9A, TPCN1, NUP210, TMEM14C, SLC26A2, PROS1, RAMP1, SUB1, PLAAT4
Column: table_s1_trajectoryderivation_elad055.xlsx-Cluster_DE_Genes_Summary-Cluster_4_M_Down

Genes (657): EXOSC1, PAN3, MRPL4, RPL36, ACAT1, RABGGTB, L1CAM, CC2D1A, EXOSC5, NDUFB3, THEM6, FKBP4, PCCB, ACTB, RPS28, POLR1F, NAA15, LAMB1, RRP15, UBD, UBE2I, CNBP, FKBP7, PRELID1, BHLHE40, SAE1, SRP14, UGT2B7, JPT1, MAGEC2, SMIM15, SEMA5A, WARS1, HNRNPUL1, VCAN, AKAP8, RPSA2, UQCR11, IFRD2, VDAC1, INPP4B, RPS10, C5orf15, FRZB, NTMT1, SUPT20H, ASAP1, SMARCA4, NAV1, GPSM2, FAM204A, ABCA1, ANGPTL7, CASP1, DOHH, ANKRD28, MT1M, PNP, SLC25A5, RPL10A, RPS16, NAMPT, RAB38, MCM7, RPL8, TRUB2, FXYD3, UFM1, SHMT2, CCNA2, MARCKSL1, PROSER1, MLLT11, DEPDC1, WDR43, EVI5, TARS1, CNIH3, BCKDHA, GULP1, EIF2S3, RPL32, PAF1, RPL35A, C1QBP, SINHCAF, EIF3K, SEPTIN7, POLR1D, LZTS1, BUB1, EIF5B, ATP5PB, FTL, SNX10, ARL4A, SLC25A6, FARSB, ATP6V1B2, DBI, RPS3A, RPS9, MRPS35, MIMS1, TXN, MAD2L1, FSTL1, MAP2K2, ATP5F1A, CTBS, RPS2, SCD, CDC42, NIBAN1, CKAP4, GTF2F2, ELOVL2, ZNF146, HMGB1, SRRM1, RPL18A, ARHGEF2, CPNE1, PITHD1, YBX1, NUDC, RPL7, CSDE1, MICOS10, PRPF40A, FAM76A, NME2, TRMT1, EPRS1, ISOC2, NUP62, TNC, TMEM54, DNAJC2, ILF2, ROR1, RPS5, ACP5, PLTP, SDC2, EIF3B, HNRNPH1, FAS, AKAP19, RAMP3, SPRY1, SLC16A1, TRAP1, AK2, RUVBL2, CDK4, PLAT, EIF3I, DNAI3, PRPF31, LDHA, MRPL44, ENAH, ACTA2, DCBLD2, CAPZA1, PPIF, PHGDH, WDR4, TPM4, RXRG, RPS18, C19orf53, SF3B1, MGST2, PSMA4, YES1, RBP7, LSM4, KLHL9, STRAP, LSAMP, TUB, MICB, NUCKS1, TDRD3, EIF3E, NPM1, TRIR, DST, IGFBP5, SDCBP, EIF1AY, HDLBP, ATP5MC3, RPS11, SRM, HPDL, YIF1B, BMX, CLPP, RPL29, COL5A2, UCK2, ERCC1, ARRDC3, FH, HNRNPM, PSMA5, PHTF1, PSMG1, SUPV3L1, CLEC11A, POLR2E, RNF126, WSB2, PIR, RPS15, RBM42, RCC2, TOMM40, KCTD15, PSMB2, MMP8, ZFP91, IFI16, KTI12, TBL1XR1, LPXN, FAM3B, ECH1, GRAMD1A, NUTF2, TIMM13, LRP12, PSMD14, BUD31, RPSA, RPL5, ATP5MF, BID, COL18A1, NRN1, ELOF1, TIMM50, CLIC4, CXCL1, RPL39, RPL13A, PLAUR, NOP58, PDCD5, LSM14A, CDK9, RNASEH2A, ANXA3, C3orf70, SDHB, GNL3, LAPTM4B, MGP, PPP1R15A, POLR3K, RIPOR2, MTDH, MTAP, GNG5, NFIC, TNFSF13B, OSBPL9, FBL, TMEM45A, ABCF1, EPHA3, KPNA6, CBS, OAT, CYP51A1, TKT, ANKRD27, CYP1A1, CDC123, PPIE, PPM1H, FCRLA, CBR1, ADCY1, TIMM17A, GJC3, C6orf62, POLE3, TXLNA, MDH2, MCHR1, RABAC1, MBNL2, PLEKHO1, HSPD1, EDNRB, EEF2, RPL22, RPS8, EIF4G2, GPNMB, PGK1, NOP53, MYO5A, RPS27, PSMD8, TIMM44, LDHB, ETV1, RCN3, LPL, COPS8, H2AZ1, ATP5F1B, GOLGA4, COL15A1, CDC37, MAP2K3, REV3L, RAMP2, GPATCH4, ZNF516, SNRPD2, DNPEP, RPL14, GNAI3, POLD2, GAS7, RPLP2, IL13RA2, PSMD7, PWP1, C1orf52, CTPS1, EIF5AL1, KIT, NDUFA11, DHRS3, NAP1L1, ARHGEF7, METTL1, RPL10, RIPK2, BOP1, NME1, PYCR1, HOXD4, MSANTD3, FOSL1, LONP1, TUFM, NUCLEOLIN, EBNA1BP2, MXI1, NBL1, LARP4B, RPLP0, GPX3, CDCP1, PDCD6IP, GSTO1, MCOLN2, CENPF, NDUFS5, CMTM7, SORL1, LAMTOR5, HNRNPL, RPL17, RPS24, ARGLU1, ADAM19, WDR3, TRA2A, PSMB7, LCP2, NAA25, RPL30, TBC1D7, PSMC4, SRSF11, IMPDH1, HK1, RAPGEF5, CD4, GCNT2, LRRC47, NRAS, RNF128, EMP3, NOSIP, YTHDF2, FAM32A, C8orf33, MSC, PHF20L1, MRPS18B, HNRNPA2B1, IRF2BP2, ETS1, YIPF2, DBF4, NPDC1, STRN4, LSM7, CEP170, GTF3A, UCHL1, PRMT1, RPL36A, RPL35, NFIB, DR1, FARSA, TMEM147, KDELR3, ARPC2, CADM1, SETD7, TOP1MT, POSTN, RPL15, ZEB2, CYC1, TBX2, DNMT1, ZNF251, RARB, DYNC1I1, COX6B1, CEBPG, MX2, USP48, MYO10, OAZ1, AMMECR1L, TFCP2, ELOVL5, PCDH7, NINJ1, TK1, AIMP2, RPS19, SAR1A, MRPS12, KDELR2, TFAP2A, SLC7A6, RBM6, MMP16, UQCRFS1, DKC1, SLC25A13, SNRNP70, HACL2, TFB2M, SERBP1, BAALC, PBK, PDHA1, RGS1, BCL2A1, FEM1A, NAA10, NUPR1, SLC39A13, ITM2B, EEF1AKMT3, RTTN, CERS4, DARS1, ASNS, SCARB1, SSB, PRRC2C, RPL37A, NCAM1, XPO4, DDX49, PSAT1, ETV7, MRPL37, SLC7A1, BST1, TPI1, SLC43A1, RPS15A, PTEN, EIF4E, KHDRBS1, GFRA3, RAP1GAP, UBA2, GGH, BCHE, NID1, APP, PUS7, PABPC1, HNRNPC, MAGEC1, SH3GL1, RAD23A, DAP3, SAFB, GFOD1, PIP4P2, SRSF4, RPL18, FASTKD4, TYRP1, ST6GALNAC3, GET3, EIF5A, MT1G, TRIM33, GPX7, RPL27A, UBE2E2, DPH2, TXNL4A, PPIA, IL27RA, SAP18, POMP, NDUFS7, HSF1, SNAI2, EIF3G, KRABD1, PALLD, ST3GAL5, GADD45GIP1, LRRC58, SESN3, CKB, PSMA2, PTPRZ1, IARS1, RAP2B, NHLRC3, UBA52, SOX4, EIF4EBP1, MTHFD1, MARCKS, FBXO2, YARS1, ARSI, ANAPC5, MRPS15, PRPF38B, SERPING1, MTHFD2, SET, CCT5, POP4, GPI, GLDC, RPL26, PTTG1, ADAMTS1, IGF2BP3, DDX21, AP3D1, CCSAP, PDLIM4, CAPN2, ILF3, RPS25, YKT6, SNRPD1, MRTO4, DYNC1I2, IFT172, RPS21, CCDC80, TROAP, TCF3, IFITM1, HSPB2, EGLN1, SRP9, HLA-DPA1, RPL28, DYRK2, MOXD1, DNTTIP2, RPL11, MYC, PDP1, ACBD3, NLGN1, RANBP1, VAMP5, BIRC5, HRH2, TRMT10C, PUF60, RDX, CYP2U1, NAPA, TEX30, CMPK1, DPP6, CCT6A, SNRPC, USP39, HPGD, AGT, ARPC3, NUDT19, VDAC3, DCT, CBX3, SKAP1, P2RX7, TSC22D1, NOLC1, CAMKK2, PGAM1, VDAC2, REEP4, PTGES2, UQCRH, SIRT2, ENG, PYCARD, WDFY1, CSTB, CUL4A, SLC13A3, RND3, EYA1, PKNOX2, RELB, RNASE1, MAP3K13, PFN1, EXTL1, CYCS, GNG2, FHAD1, HAS2, CNN3, CTSK, NT5DC2, PTK7, TMEM168, EEF1B2, RPS7, NCK2, MT1A, S100A10
Column: table_s1_trajectoryderivation_elad055.xlsx-Cluster_DE_Genes_Summary-Cluster_1_T_Up

Paper: PMC11979751 (part 2 of 5)
